Gene lists read by software from the paper's tables and supplementary files (Rummagene). Names were converted to human gene symbols, whatever the organism studied; row order is not kept.

Genes (7): TMEM163 HLA-DQB1 HLA-DQA2 HSPA1L LCT NOTCH4 AK5
Column: supplementarytables1-4_final_bbac354.docx-2-Genes
Caption: The full list of genes we identified, and their chromosome positions are provided in **Supplementary Table S1**  Click here for additional data file

Genes (6): CDH7 OCA2 MGAT5 TLR10 FOXP2 R3HDM1
Column: supplementarytables1-4_final_bbac354.docx-3-Genes
Caption: The full list of genes we identified, and their chromosome positions are provided in **Supplementary Table S1**  Click here for additional data file

Paper: PMC9487700
